Paper: PMC9448808
Gene lists read by software from the paper's tables and supplementary files (Rummagene). Names were converted to human gene symbols, whatever the organism studied; row order is not kept.

Column: 41389_2022_425_MOESM2_ESM.xlsx-Supplementary_Table_3-Unnamed_1
Caption: To evaluate the expression of AKR**1**  Supplementary Tables
Genes (235): MYBPC1, DPY19L1, ALOXE3, TSPAN17, BSN, NDUFB11, TMED4, PRICKLE2, STXBP5L, CASP8AP2, SETD9, POLQ, OPN1LW, MICAL2, NAB2, FUT9, VWA8, DNAH3, STX16, OR8J3, FOXD4L5, RNF41, TRERF1, SYT6, CORO2A, SVEP1, PCGF3, TTC12, CGRRF1, GPR37L1, MAP1B, RECQL4, DNAAF10, MUC5B, RFPL2, EXD3, ARNT, NUP160, PPHLN1, AAMP, MAX, SLC25A44, GFOD2, KDM4B, VIPR2, DHRS3, LAMP3, MPDZ, LRSAM1, PCM1, GPT, BARHL1, SIX4, RAPGEF5, EP300, MRC2, CDH23, TRMT9B, ZAR1L, CABIN1, PDZRN3, ANKS4B, BAHCC1, OBSL1, NEDD8, KRT78, ZC3H14, DDX28, CCDC180, C22orf23, ZNF641, GRIPAP1, LRRC4C, OR10V1, ADAMTS16, ADGRF1, ALAS1, ZSWIM9, CTNNA2, HUWE1, C19orf81, TTC39A, SYT2, PKHD1L1, DOT1L, MYH6, CHD3, ALDH7A1, CCL8, FGF3, RFC1, MED15, HGSNAT, TFEC, VAV2, GLRA1, ANKDD1A, ANTXR1, NPHP4, LRP8, PDILT, ITPR3, USHBP1, TGM2, SYT3, HYDIN, SLC6A11, UBE2M, TPCN1, DDX10, MST1R, BSDC1, TMEM14C, HOXA3, PCDHGC4, CUL9, NPAP1, C6orf58, ITGA9, OTOP1, CTCF, FIBCD1, CMTM5, NCOR2, LRP1, PRR14L, CDH22, RPS10, MMP13, CD276, TMEM94, PTPRS, TEP1, SIPA1, RIMKLA, SPINT1, TCTN2, DDX60, TLL2, CADM3, TBXT, CAND1, TNFRSF1B, MYO9A, ARID5B, IRAK3, DGKH, BCR, TANGO2, CFAP52, HM13, DNAH9, ZDHHC15, PRODH2, TMPRSS13, GALNT16, PRDM11, SDK1, PLS1, MUC16, DOK3, KIF19, DNAH1, NCS1, CREG2, DPEP3, DNAH7, ZSCAN5A, KHNYN, LRRC43, FHIP2B, NBR1, KCNA4, MTSS1, FBH1, ARHGAP24, MAP3K1, RGR, FAM13B, HSPA12B, ZNF335, PRRC2C, PDLIM7, GAK, PNMA3, CAMKK2, GPATCH2L, ADGRG6, DDB1, PLEC, CHSY3, ABCB8, TES, EMSY, MISO1, PRSS41, KIF21B, COL13A1, DCDC2, PATJ, PRRT3, MYCBPAP, KRT8, GATA4, MMP12, CCDC141, VTN, PSAT1, GZMM, HIPK1, SNX18, PAK6, KIF4B, ADGRE5, SBF1, SEMA6B, DNAH5, PPP1R1A, ZNF197, ACE, LOXL2, NAP1L1, SENP6, ALLC, IRF4, FCRL6, RBM15B, ADGRV1, WDR62, CUL3, ARMCX2, MARS1, MCF2L, SAXO5, F8

Column: 41389_2022_425_MOESM2_ESM.xlsx-Supplementary_Table_4-Supplementary_Table_4_Differential_expression_analysis_comparing_AKR1B10hi_samples_against_myometrium
Caption: To evaluate the expression of AKR**1**  Supplementary Tables
Genes (849): GPAT3, PEX6, TNXB, HOPX, FOXO3, MAFG, QPCT, GADD45B, HSD11B1, TUBG1, EFNA4, G6PD, CGNL1, BRIP1, PCSK5, BHLHE41, CCNB1, RSPO1, TIAM1, MYCT1, RUNDC1, AMIGO2, EYA4, FHL5, PCNX2, CDC50B, PPP1R14B, ENTPD7, MYO5B, PTTG1, HACD3, AGTR1, DACT2, VWC2, HMOX1, TPSB2, DUOX1, SDR42E1, CDH19, ME1, APOL2, MXRA5, PLCB4, RTN4R, RIMS2, RAP2C, DSC3, TSPAN15, TK1, NPNT, DCX, ITPKA, CACNA2D2, PLCL2, EPHA7, AMOTL2, TRIM63, DUOXA1, NGEF, SLC7A11, H1-2, ADAMTS6, CCN2, CDCA8, WNT2B, DSG2, EDA2R, RIMS4, GNAL, PNCK, NR2F2, PKHD1L1, ARFGEF3, ADRA2C, MYRF, SCG5, PRND, TTYH3, NTN4, KIF5C, HBEGF, RYR3, RASGRF2, HBA1, JAKMIP2, PTGS2, INMT, PRDX1, WNK2, ST8SIA4, CHEK1, SCARA5, MCM10, UCHL1, ACVR1C, GAP43, C1orf226, PLAC9, AEN, AOX1, TVP23A, IL15RA, CHDH, CNTFR, MFSD2A, GABRA2, EFHD1, WEE1, ABCA8, PDZD2, FGFR2, FGR, MCM4, CPNE5, SERPINF2, SLPI, ADRA1A, SLC12A8, GFRA2, SPATA6, PTCHD4, FABP4, COL7A1, IRX3, PCDH15, H2AC20, DCHS2, EPPK1, CDH2, HOXC10, SERPINB9, CLUH, SEMA6A, CMKLR1, RAPGEF3, SPRY1, CD200, MEGF10, ENDOG, OSTN, MEOX2, TFPI2, FRZB, PRKCB, NCR3LG1, GLT8D2, EGR3, PI15, MICALL2, SRXN1, NKX3-2, PSPH, PPFIA4, LRRC75A, AKR1C1, MAFF, STEAP3, ASTN1, PEAR1, ADGRD1, ALKAL2, PTPN21, SLCO4A1, IL1R2, DCN, KCNMB4, HID1, SERPINI1, CFD, ALDH1A2, DDIT4L, DGKI, PTGIR, ENO4, CEBPD, BRINP1, CCDC85C, CASZ1, C1QTNF7, LSP1, MARCHF3, CHI3L2, ADH1B, CALHM5, CHST13, USP31, SMOC2, MCRIP2, PIH1D2, NUSAP1, ACP5, KDR, ATF3, RFTN2, SLC26A7, RERGL, CENPW, PGAP2, NSG1, CITED2, MAPKAPK3, WFDC1, ASPHD2, TNNT3, AMOT, RIPOR2, KCNAB1, CABYR, SLC47A1, SNPH, KLF11, SLC19A2, PDE7B, COL24A1, JDP2, GSR, ADAM20, SHOX2, C3, PNPLA7, GALNT13, FTL, SELE, MCM2, FMO2, PRR11, KCNN3, MSC, ZNF215, CYP4B1, WNT2, NHERF2, ABCA10, GALNT16, GRID1, NAV2, UNC5D, HOXC4, TPX2, SCUBE2, PAPPA2, BICC1, SLC39A8, C1orf54, TRIM16, HBB, GPC3, HBA2, EGFR, RORB, DIO2, CLSPN, PEMT, ADD3, LRRC75B, JUNB, OAF, S100A8, MRO, EML6, CXCL14, AMPD3, ADAM23, CEP19, BAK1, ARL9, ASTN2, CACNA1G, ARHGAP44, SCN7A, H2AC21, CLDN1, SOX7, EYA2, GJB2, FGF14, ACVRL1, TNFSF4, ALDH3B1, DDO, L3HYPDH, ETV4, ADCYAP1, PMAIP1, KBTBD11, RHOU, IL17RB, TMA7B, RBP1, ZBTB16, RIC3, RASSF9, PARP3, OMD, ANKRD2, VASN, MAMLD1, DUSP1, MTMR7, ABHD5, SMTNL2, CDH13, MLPH, CDT1, AMPH, DPP4, SPC24, REV3L, EGFL6, PFKP, SOCS3, TKT, SLC2A3, SEMA4A, PHLDA3, SPSB1, CRABP2, F8, CMYA5, ENTREP1, NLGN4X, EMP2, CDK5, CYP1B1, TUBA1C, ITGB4, ZFP36, C2, DOCK5, L1CAM, GPM6A, CYP3A7, BSPRY, LILRB4, ELOVL2, CXCL13, ERRFI1, OGN, FBLN2, EFCC1, ABCB5, NKAIN3, KIF14, C7, ASPG, FMO1, CYTH2, RTN1, DUSP4, ROBO2, LFNG, COL4A4, ANKRD34A, KRT13, RGCC, GPR68, SORL1, BMPER, CAVIN2, TTC34, TFPI, DAPK1, SERTAD1, MDGA2, NPM2, RGMA, SYNDIG1, CKAP2L, NAALAD2, ARTN, LGI2, SCN2B, TMEM26, EVPL, NDE1, PLEKHA7, WNT4, RASGEF1B, RNF207, NR2E3, NEFL, GREM2, NQO1, APBA2, RAC3, DIRAS2, KLK7, IL4I1, MYOCD, LEPR, SATB2, DLL1, C6orf141, PHACTR2, NCAM2, FAM110D, NUF2, PGD, HMMR, PDK4, CHRM3, MITF, ITM2C, KAZALD1, HSF4, PDE5A, PTCH1, FGD5, GPR146, TOX, JUN, CENPK, ANXA1, JUND, LAMB3, CD22, TOP2A, IER2, HOXC6, DNAI3, FCN1, KCNMB2, WNT3, MT1A, ADAMTS19, GABRB1, PLXNC1, THBD, LIFR, GRIN2A, DPT, PRRG3, SRSF12, NRXN1, OLFML2A, RGS1, PTPRU, PRL, ZNF154, DLG2, FILIP1L, SYT9, CYS1, S1PR3, RTKN2, BBC3, ZNF699, EDIL3, CRACR2B, KCNK2, MAPT, NLGN3, CCT6B, MAP7, CD34, DNAAF1, KLF4, RPL22L1, BHLHE40, CCN1, WSCD2, FGF9, SEMA3D, STXBP5L, FAT3, KCNH2, APOD, ASF1B, ADGRG2, ITPR3, DIO3, PI16, HSPA12B, MTUS1, LCN6, ZNF521, NDRG4, KCNJ6, SNTG2, MT1F, CNTN1, CDKN2B, GDF7, BMP2, PTPRO, CORO6, TXNRD1, CA12, ARHGAP10, GDF6, DPP3, PPP1R18, PLAGL1, FAM78B, CPXM2, PTGES, INTS13, RASL10B, SCD, COL28A1, PPP1R1A, PCSK1, RPL39L, ADAMTS14, ABCA9, HMGA1, CCL2, RARRES2, FNDC5, VEPH1, PCDH19, STXBP6, CHST15, TMEM273, SAMSN1, PPP1R13B, JHY, UBTD1, MAD2L1, CILP, SPINK13, AHNAK, PCYT1B, ADCY2, SAMD5, PDE3B, KRT8, LDLRAD4, PPM1J, OSBPL6, ADCYAP1R1, PENK, HUNK, TZMP1, H1-4, GPR162, RORA, ABCC3, MRPL17, HS6ST2, RINL, LIN7A, HS6ST3, PDZRN4, IGF2, CRHR1, SPATA18, LAMA2, DLX5, PAPSS2, IQSEC3, ERICH2, CEP128, PTGES3L, MAP3K8, FN1, TENM4, DUOX2, LRRC7, MCF2, IQCN, TPPP, APOL4, DRP2, TMIGD3, BRINP2, NR4A1, DIRAS3, LHX6, ERBB3, OLFM2, PRR16, WASF3, UBXN8, CHL1, CADM3, ZDHHC11B, QTGAL, DEPTOR, TFEB, ACSL5, NIBAN2, MIF, STK26, PCDH9, HNRNPA1L3, ADARB1, MARCHF1, ID4, DHRS12, MYO15B, TLCD4, TDO2, HAPLN2, ZC3H12B, ANXA13, CCDC81, HSPA4L, FBN2, PPFIBP2, PAPLN, LUZP2, PDE1B, EPHB3, KCNK15, SNX10, YBEY, GRK5, FAM149A, VIPR2, HJV, SDK2, APOA1, GPSM2, S100B, SQLE, CHSY3, PHYHIPL, PDPN, SPN, SGIP1, P4HA3, AKR1C3, RAD51AP1, SYCE1L, CSRNP1, DMKN, NT5DC3, SEMA3E, MN1, ISOC1, TALDO1, CKS2, COL14A1, C3orf80, APOE, ITGA6, PALMD, NEGR1, BIRC3, CD82, NME1, MPP7, CDH3, ST6GALNAC2, SCG2, DUSP8, GADD45G, HSD17B6, PRSS23, NINJ1, MT1E, TAMALIN, ADAM22, PPP1R15A, TYMS, SULF1, ABCC1, RFX2, SOD3, SCN3B, SYNM, NOP16, NGF, TSGA10, GPR153, PGM2L1, C16orf89, LOC124900286, MTCL1, ALDH4A1, SNAP25, NTN1, NCALD, DTNB, KLF2, SBSPON, GCLM, H2AC6, WTIP, CLEC3B, CYP3A5, PRDX6, NFIB, SPATC1L, LRRN1, EMILIN3, GJC2, NR4A2, CBFA2T3, CCDC88C, WIPF3, SLC44A3, FAM20C, SPOCD1, ATP11A, NPW, MYOZ2, CCN5, GATA2, ADAMTSL1, ANGPTL2, ZNF518B, SRPX2, NHERF1, ALPK2, CLMP, ACKR1, EGLN3, SGSM1, ITGA7, CISH, PHLDA2, BAALC, JCAD, SLC7A2, ZFHX4, LCP1, ABCA6, ACTC1, AMY2B, APOC1, CLCN5, SLITRK2, ENTPD2, IQGAP3, BMAL2, ANXA3, WDR86, LTBP2, ASPM, TXN, HPSE2, PCSK1N, GSN, CENPS, CD69, COX4I2, LIMK1, GIMAP1, FDXR, TFF3, SOST, SLIT2, ZMAT3, CCL21, SCN3A, SLC47A2, UBXN10, DACH1, FTCD, GLIPR1, KRT19, SERTM1, TPD52, OSGIN1, BCR, PIR, SOX17, PITX1, NCAPG, SESN3, CXADR, MMP19, MMP7, STC2, TIMP4, JAKMIP3, ADAMTSL3, GDF15, CEP55, IL33R, PAGE4, MYRIP, BEGAIN, OBSCN, GRAMD2B, ECRG4, TBX2, TMEM178B, FGFRL1, COL4A3, LLGL2, PTRH1, CLSTN2, PCDH7, DSC2, FOS, NR4A3, GATA5, TSHZ2, SUSD4, C2CD4A, NOP2, MBP, XKR4, DEPDC1, POPDC3, CITED4, DGKG, TAFA5, BTG2, PRDM16, E2F1, MT1X, CCDC170, LGI4, VCAM1, SOBP, PRRT3, MASP1, MFSD12, ALS2CL, PPM1H, ALDH1A1, SPP1, FLRT3, ANKRD45, SDSL, SHISA6, SLC27A6, GRIA2, ECM2, GGH, CDH23, ALCAM, AKR1B10, KLF15, EGR1, FOSB, CEMIP, GPR20, CBLN1, MYEF2, SNED1, DARS2, KIF11, STK17B, FAM107A, NXPE3, AVIL, ADAMTS18, CARMIL1, FRAS1, NID1, MGST1, SVEP1, CFHR1, MSLN

Column: 41389_2022_425_MOESM2_ESM.xlsx-Supplementary_Table_4-Unnamed_1
Caption: To evaluate the expression of AKR**1**  Supplementary Tables
Genes (849): TMEM273, SOCS3, WASF3, UBXN8, IER2, NFIB, HID1, SCUBE2, AKR1C1, GPAT3, PDZD2, OBSCN, BHLHE40, COL7A1, WTIP, MGST1, CABYR, DOCK5, BTG2, C1QTNF7, C3, DIRAS3, REV3L, JHY, SDR42E1, ZNF699, GJC2, WNT3, PEAR1, PDE3B, C3orf80, ADAMTS14, MAP3K8, KCNN3, EGR3, HBB, ANGPTL2, STC2, SLITRK2, LCP1, ITPKA, DCN, MPP7, KLF11, MAMLD1, GABRA2, SLC2A3, CCDC88C, PTGES3L, COX4I2, TK1, FGR, KCNAB1, AEN, CITED2, PMAIP1, S100A8, CPXM2, PPFIBP2, PNCK, CRHR1, ANKRD2, NCAPG, ZNF521, MEGF10, CEP19, FLRT3, GRIN2A, TDO2, HSD17B6, MSC, USP31, GIMAP1, NDE1, CILP, CEP128, BAALC, C2CD4A, DEPTOR, NXPE3, EFNA4, NR2F2, HACD3, CHSY3, KCNMB2, NUF2, DIO2, GRID1, JCAD, NTN1, C1orf226, MYRF, RARRES2, CHI3L2, MCM2, GALNT16, PTGES, LFNG, ST6GALNAC2, ENDOG, BBC3, STK17B, CCDC81, PITX1, QPCT, C16orf89, MT1E, TFPI, CALHM5, ADAM22, CA12, CCNB1, EYA4, CEMIP, ARL9, ROBO2, FAM107A, SNPH, PGM2L1, ASF1B, NBL1, CEP55, EPHB3, SGSM1, JUN, ID4, TOP2A, BHLHE41, FMO1, CCDC170, GRK5, ATF3, DSG2, ADRA2C, NIBAN2, KBTBD11, DIRAS2, TFPI2, H1-2, KLF2, PPP1R1A, SNX10, SPN, DUSP1, KRT8, CMYA5, GLIPR1, TOX, ENO4, GADD45B, FRZB, MLPH, SVEP1, ENTREP1, PLAC9, CPNE5, EML6, GGH, ADAMTSL1, MTMR7, GADD45G, FDXR, MIF, CD200, GATA5, AHNAK, ABCC1, AOX1, GDF6, LSP1, FILIP1L, GALNT13, NCAM2, ARHGAP44, MCF2, ALDH3B1, SESN3, PRDX1, MBP, DLL1, CLUH, BMP2, WNK2, ANXA3, FOS, TMIGD3, RIMS4, TPSB2, MARCHF1, MSLN, APBA2, EVPL, RAC3, BAK1, CENPW, IGF2, S100B, RGS1, ABCA8, ACVRL1, SCARA5, KLF15, DMKN, CCN1, NAALAD2, MAPKAPK3, PTGS2, DPT, NRXN1, ECRG4, SLC39A8, ERBB3, SGIP1, ITGA7, BRINP2, HNRNPA1L3, PDZRN4, MCM10, PTPRU, GJB2, SQLE, PTTG1, IL17RB, FTCD, ACTC1, CYP4B1, PKHD1L1, SCN3B, SPATA6, SPATC1L, PCDH15, PIR, BRIP1, SYNM, RIPOR2, ACSL5, IL4I1, JAKMIP3, CSRNP1, CCN5, CXCL14, SEMA3D, DPP4, GFRA2, SPSB1, GCLM, PRR11, HJV, TNNT3, EPPK1, DSC3, KLF4, DUSP8, SNAP25, ANKRD45, TALDO1, TLCD4, AMOTL2, VCAM1, DUOX1, MRO, SLCO4A1, UBTD1, PRSS23, CDKN2B, ARTN, CHRM3, RTN4R, TNFSF4, SAMSN1, SPINK13, APOE, TRIM63, PPM1H, CASZ1, IL33R, ENTPD7, GPR162, DTNB, DIO3, SOST, COL14A1, RIMS2, ZNF215, NPM2, CYP3A7, ALDH1A2, MT1F, AMIGO2, ADAMTS18, PEX6, PTPRO, ADAMTS19, RFTN2, ZNF518B, PRR16, THBD, FGFRL1, IQGAP3, LUZP2, KCNK2, DNAI3, ALS2CL, RTN1, ALDH4A1, PCDH19, GPM6A, ELOVL2, CARMIL1, CD22, GABRB1, SCG2, RAPGEF3, PALMD, MMP7, ZFHX4, ADRA1A, KRT19, CLCN5, INMT, CFHR1, WEE1, PRRT3, PTPN21, DGKI, CHST13, DLX5, MYOZ2, EGFR, SCN2B, FGF14, FMO2, CYP1B1, SNED1, LTBP2, HS6ST3, LRRC75B, ABCA6, GRIA2, VWC2, WNT2, NOP16, FBLN2, SLC7A2, CDCA8, FBN2, TIAM1, IL15RA, ADAMTSL3, CDH23, SOX17, EFHD1, FRAS1, PRND, C6orf141, SYNDIG1, CNTFR, EYA2, MRPL17, TZMP1, PLCB4, ECM2, XKR4, TAFA5, WSCD2, FABP4, TXN, RPL39L, PLEKHA7, RINL, WNT4, ABCA9, CLEC3B, EPHA7, PNPLA7, SCD, FAT3, DACH1, NUSAP1, APOA1, STXBP6, PPFIA4, PDE1B, ADH1B, MCM4, CCL21, GLT8D2, NEFL, RERGL, MARCHF3, C7, DGKG, SEMA4A, PPM1J, EMILIN3, PCSK1, MTCL1, ZC3H12B, CKS2, SATB2, RGMA, PSPH, RAD51AP1, KCNK15, YBEY, TAMALIN, PPP1R13B, GDF7, TTC34, LCN6, AGTR1, DUOX2, HOPX, ADGRD1, MAD2L1, DRP2, SCN3A, TKT, JDP2, NCR3LG1, SOD3, EGLN3, CD34, CLMP, PI16, CYTH2, SERTAD1, CAVIN2, MYRIP, PHLDA2, ITGA6, APOC1, NR2E3, ALPK2, MFSD2A, ANKRD34A, RNF207, HMOX1, LRRN1, APOL4, ASPHD2, FN1, PLXNC1, SLC12A8, HSF4, TFF3, PAPLN, KAZALD1, PAPSS2, H1-4, COL28A1, PLCL2, TSPAN15, SPOCD1, PIH1D2, RASGRF2, NTN4, CD82, FOSB, TBX2, SERPINB9, TTYH3, LILRB4, SAMD5, CLSTN2, CLSPN, ADGRG2, WIPF3, TYMS, CRACR2B, AMY2B, SELE, FGFR2, JUND, TPPP, AMPH, SOX7, ASPM, RORB, SMOC2, HOXC10, IQCN, IRX3, CXADR, ITPR3, ALCAM, POPDC3, NPNT, IQSEC3, CLDN1, ME1, MDGA2, NR4A2, PPP1R14B, BSPRY, BEGAIN, NLGN3, PRL, MYEF2, MN1, PI15, CDK5, MYO15B, GREM2, CYP3A5, NQO1, LAMB3, RORA, LEPR, KDR, TIMP4, SERTM1, TUBA1C, PCNX2, ADCYAP1R1, CCDC85C, MT1A, ZBTB16, H2AC6, INTS13, CHDH, CDC50B, ACVR1C, SEMA3E, KCNH2, CEBPD, HSD11B1, CMKLR1, UBXN10, TSGA10, ACKR1, TNXB, TENM4, MAPT, MYO5B, OSBPL6, TSHZ2, RASGEF1B, PDE7B, RTKN2, SLC27A6, NHERF2, MITF, ADCYAP1, S1PR3, CYS1, STXBP5L, BMPER, ADAM20, CDT1, ERRFI1, CBFA2T3, GAP43, SORL1, ASPG, IL1R2, SLC26A7, SLIT2, SULF1, PHYHIPL, TVP23A, OMD, MAFF, CENPK, KRT13, MICALL2, DARS2, GNAL, CRABP2, FGD5, GPR68, CFD, APOL2, ACP5, DACT2, AKR1B10, CORO6, ZFP36, HBA2, GRAMD2B, SEMA6A, C2, TPX2, VIPR2, ISOC1, BMAL2, LGI4, OAF, SPATA18, PPP1R18, PHLDA3, SERPINF2, ADAM23, KIF5C, DUOXA1, CCL2, SLC47A1, PRDX6, ENTPD2, CDH19, NCALD, LGI2, LDLRAD4, EGR1, FAM110D, WNT2B, TMEM178B, AKR1C3, FCN1, COL4A4, EDIL3, GDF15, AMPD3, SLC47A2, STK26, ERICH2, ARHGAP10, HOXC4, RYR3, MCRIP2, SPP1, SUSD4, DHRS12, ZNF154, DSC2, DCX, MYCT1, ALDH1A1, FAM78B, SERPINI1, LHX6, DLG2, HBA1, ADAMTS6, SHOX2, PPP1R15A, ITM2C, P4HA3, ABCC3, NINJ1, ZDHHC11B, CDH13, PCYT1B, PHACTR2, PDPN, NAV2, CBLN1, SYCE1L, STEAP3, CCT6B, RSPO1, EMP2, PTCH1, LIN7A, DDO, NME1, BRINP1, PFKP, DPP3, L3HYPDH, MFSD12, PENK, HSPA4L, HMGA1, AVIL, GPR146, CCN2, TPD52, GSN, TRIM16, FAM20C, NGEF, MASP1, SHISA6, PLAGL1, NR4A3, G6PD, ASTN2, VASN, HPSE2, SOBP, CD69, SRSF12, PRRG3, EDA2R, ITGB4, DDIT4L, KIF11, KLK7, KIF14, MAFG, GPR20, CDH3, BICC1, RIC3, RGCC, ANXA13, KCNJ6, ZMAT3, NSG1, RAP2C, SLC19A2, HUNK, CKAP2L, PDK4, ARFGEF3, FTL, NPW, PTGIR, FNDC5, HSPA12B, GPSM2, UCHL1, NT5DC3, SRXN1, NKX3-2, RBP1, PCSK5, SDK2, BCR, PRDM16, SRPX2, NKAIN3, F8, CITED4, PTRH1, SLC44A3, MYOCD, OLFM2, KCNMB4, TXNRD1, CHEK1, PARP3, ASTN1, QTGAL, SMTNL2, RHOU, GPC3, TFEB, LIMK1, COL4A3, JUNB, MMP19, LLGL2, NEGR1, COL24A1, PEMT, SLPI, HAPLN2, RASL10B, CENPS, PGAP2, CACNA2D2, APOD, LRRC7, DCHS2, TUBG1, PCSK1N, PRKCB, CDH2, ATP11A, ALKAL2, OSTN, GSR, JAKMIP2, PAGE4, VEPH1, GATA2, RASSF9, FOXO3, UNC5D, H2AC20, OLFML2A, DAPK1, CGNL1, PDE5A, LAMA2, ST8SIA4, HS6ST2, PTCHD4, RPL22L1, NID1, HBEGF, NLGN4X, MT1X, SNTG2, CXCL13, NGF, DUSP4, SDSL, NHERF1, CHL1, NR4A1, BIRC3, PAPPA2, ADD3, ABCA10, RUNDC1, PGD, ABCB5, WDR86, TMEM26, LRRC75A, EFCC1, GPR153, DEPDC1, SLC7A11, CADM3, SPRY1, AMOT, FAM149A, CACNA1G, OSGIN1, PCDH7, SCN7A, C1orf54, SCG5, ABHD5, SPC24, FHL5, DNAAF1, LIFR, EGFL6, MTUS1, SYT9, HOXC6, HMMR, NDRG4, PCDH9, NOP2, CHN2, ETV4, MAP7, MXRA5, E2F1, WFDC1, H2AC21, ADARB1, CNTN1, CHST15, L1CAM, ADCY2, MEOX2, OGN, SBSPON, RFX2, FGF9, ANXA1, CISH

Column: 41389_2022_425_MOESM2_ESM.xlsx-Supplementary_Table_6-Supplementary_Table_6_Differential_expression_analysis_comparing_AKR1B10hi_samples_against_leiomyoma_subtypes; 41389_2022_425_MOESM2_ESM.xlsx-Supplementary_Table_6-Unnamed_1
Caption: To evaluate the expression of AKR**1**  Supplementary Tables
Genes (452): MGAM, TCIM, NCR3LG1, CHRM2, NID1, IRX3, FOXF2, GDF6, KLF17, ACSS3, SCN2B, PRDM1, PAPLN, COXFA4, KLHDC8A, PNCK, COL27A1, PPM1J, IGDCC3, CTTNBP2, SHOX2, HNRNPA1L3, STXBP5L, PRRG4, ADAMTSL3, ZNF699, COLEC12, PCDH19, CBLN1, OGN, EML6, ROBO2, LAMA2, TRIM16, CCER2, XKR6, SOST, FAM20C, CLDN1, ZDHHC11B, CRHR1, L1CAM, KAZALD1, NHERF1, CASZ1, DTNB, PLAGL1, SNED1, OMD, LAMB3, ADARB1, WNT2B, PAPPA2, MCF2, KCNJ6, KRT8, GDF11, H1-4, SLC35G2, VWC2, MDFI, FABP4, ASTN1, MASP1, HACD4, SLC27A6, SLC7A2, MT1F, GRID1, FOXL2, IL15RA, CAPN6, C1QTNF7, SORL1, BEND3, PRLHR, LEFTY2, FGFRL1, BAIAP2L1, DUOX2, FCMR, RGMA, ANKRD2, DIRAS3, IQSEC3, MLPH, CKS2, PMAIP1, ADCYAP1R1, TXNRD1, POPDC3, MAP3K21, ITGA9, GABRQ, JAKMIP1, SLC47A2, MAD2L1, OLFM2, TMEM59L, EPHA7, ZNF518B, STBD1, SCN7A, UNC5D, FERMT1, COL4A4, STAMBPL1, LCP1, ADGRG2, DSC3, CNTFR, NANOS1, PLAAT5, SNPH, GATA5, MXRA5, CACNA2D2, ADAMTS2, PTCH1, MSC, DUOXA1, LRRC75B, TRMT9B, C2CD4C, HJV, PCSK1, NRXN2, DIO2, SCN3A, PADI2, TMEM26, ARL9, TNFSF4, PTRH1, SPATC1L, GATA2, SPINK13, COL11A2, CXXC4, RHPN2, MMP24, C11orf87, BHLHE22, PCLO, WNT4, DCHS2, BRIP1, NPW, CLSTN2, MAPK8IP2, AMPH, ZNF676, SEMA6A, FOSB, DIO3, TENM4, SCN3B, APOL4, APOE, FGFR2, DPYSL4, PRL, POPDC2, NPTXR, ENTPD2, TSTD1, MYRF, HMGA2, BMP7, IGF2, COL5A1, PDPN, PPM1H, NKD2, AMH, FREM1, IGSF3, B3GALT5, CDH3, EYA2, FNDC5, SRXN1, CYP51A1, FAM78B, RAD51B, SBSPON, SMTN, WDR86, MAPKAPK3, FAM169A, WNT3, CACNA1C, COL6A6, ST8SIA4, GCLM, BAALC, DLGAP1, LIN7A, SLC26A7, RHOXF1, C1orf54, CDH13, CYP1B1, SVEP1, EVPL, ZDHHC11, OLFML2A, KCNN3, AFF2, ILDR2, ARHGEF5, GPR68, PLK5, GLDN, INKA2, PRRG3, RNF212, JAG1, HS6ST2, ADRA2C, EGR3, ELL2, CRACR2B, FRAS1, IGF2BP2, ENDOG, HCN3, TALDO1, DLL1, PDK3, MSLN, CACNA1A, CASKIN1, SLC7A3, CABCOCO1, C19orf38, GDF7, SRGAP3, COL22A1, AGTR1, SCG5, FAIM2, SCG2, QPCT, ACHE, GJC2, NT5DC3, ANO1, BHLHE41, MARCHF1, VCAM1, MGST1, LRRC3, SYCE1L, MNMIP1, B4GALNT4, SQOR, ADAMTS8, FOXP4, HID1, BSPRY, HMGB3, GGH, LURAP1L, CCT6B, EPHB3, RTN4R, C3, HPD, NR6A1, ADRA1D, NCAM2, PCBP3, PCP4L1, NUDT14, DACT2, TMEM215, GADD45G, SOX8, CYP2E1, TRPV2, ENTREP1, GREM2, EPPK1, CBFA2T3, HSD11B1, OVGP1, DPF1, BMPER, HTR2A, PHGDH, CILP, APOD, ALKAL2, ZNF469, FILIP1L, ELFN1, RBFOX1, MMP7, CCDC106, NBPF20, MN1, PRR16, PIPOX, ENTPD7, MT1X, APOC1, RPS18, RSPO1, GALNT17, SPSB1, TMEM163, CPNE5, ABCA9, DUOX1, CXCL13, MRO, SBK1, DIRAS2, ASIC3, PTGIS, ARTN, HUNK, ZBTB21, ALDH3B1, H1-2, ZC3H12B, CDH2, SALL1, KIF26B, ABCA10, PDZD4, CDT1, GFRA2, L3HYPDH, BRSK2, FN1, BMAL2, JAKMIP2, PTH1R, BCL11A, NLGN4X, BMP2, PRND, GAP43, SEMA3E, PLEKHG5, WNT5A, SERPINI1, HTATIP2, SUSD4, NLGN1, CYS1, SLC6A16, HAPLN2, SLC4A4, GALNT13, KCNK3, MTHFD2, SLC12A8, CYTH2, GRIP1, SMOC2, DEUP1, VEGFD, PARP15, COX4I2, ATP8B4, PTGIR, REV3L, TOX, EDIL3, IQCN, SNAP91, C2, AMY2B, BMP4, ZNF208, RGS7BP, ATP11A, CYP4F3, GPR153, HSPA12B, GPBAR1, OBSCN, MTARC1, CALHM5, SDK2, EMILIN3, PHF21B, MTMR7, PDZRN4, FLRT1, AMIGO2, CBX8, NNMT, PLA1A, DSC2, KLK7, NDRG4, NSG1, PRRX2, LUZP2, PTPRU, TIMP4, CPT1B, RPL39L, ALCAM, GSR, MAMDC4, PDE8B, SNAP25, APOL1, STRA6, COL9A3, VEPH1, KCNC1, MAMLD1, TMEM178B, ARHGAP44, TAFA5, PLEKHG4B, TFAP2C, TSHZ2, FGF13, UCHL1, MARCHF3, ZNF124, LTBP2, EGR1, KCNN2, ADCYAP1, TMEM116, FNDC10, TRHDE, DSG2, RNF207, SEPTIN5, EOMES, WSCD2, PNPLA3, ADAM12, GLS2, ADAMTS14, SHISA6, CABYR, SERPINF2, SMTNL2, BANK1, PDE7B, PRRT3, CIMAP3
